Paper: PMC4433840
Source: Rummagene, which extracts columns of genes from supplementary tables. Genes are given as human symbols even where the study used another organism, and not in the table's order.

Column: v1.xml-Table_1-Gene
Genes (21): ADA AK2 ATM CD247 CD3D CD3E CD3G CORO1A DCLRE1C IL2RG IL7R JAK3 LCK LIG4 NBN PNP PRKDC PTPRC RAG1 RAG2 ZAP70
